Source: Rummagene, which extracts columns of genes from supplementary tables. Genes are given as human symbols even where the study used another organism, and not in the table's order.

Genes (172): ABAT ACAA1 ACAA2 ACADSB ACAT1 ACO2 ACTB AFG3L2 AK1 AK2 AKR1B1 ALB ALDOC ANXA5 ANXA6 AP2B1 APOH ARPC2 ARSB ATIC ATP1A2 ATP2A2 ATP2B1 ATP5F1B ATP5ME ATP5PB ATP5PD ATP6V1A ATP6V1E1 BASP1 CALR CAMK2D CDC42 CKB CLDN11 CLTC CMC1 CNP CNPY2 CORO2B COTL1 COX5B COX6B1 COXFA4 CP CPT2 CRAT CRYAB CYB5R3 CYC1 CYFIP1 CYFIP2 DCTN2 DHRS7B DLD DLG4 DMAC2L DNM1L DPYSL2 DPYSL5 DYNC1H1 DYNC1I2 EFHD2 ENO1 EPB41L3 ERP44 ETFRF1 FSCN1 GAPDH GATD3 GDI2 GFAP GLS GLUD1 GNAI1 GNAO1 GNB2 GNG2 GOT1 GPHN GPM6A GSN GSTM1 HADHA HAPLN2 HK1 HSD17B10 HSD17B8 HSPA8 HSPD1 IGSF8 IMMT IMPA1 KRT6A LGALS1 MAP1B MAP2K1 MAP6 MAPT MARCKS MBP MCCC1 MDH1 MDH2 NAPG NCAM1 NDUFB9 NDUFV1 NEFM NFASC NMRAL1 NRGN PADI2 PAK1 PARK7 PDHA1 PDXP PEBP1 PGK1 PGM1 PHB1 PPID PRDX2 PRRT2 QDPR RHOB RNH1 RPL14 RPL6 RPN1 RPS27 RPS7 SDHB SDSL SEPTIN5 SEPTIN6 SEPTIN8 SFXN5 SKP1 SLC1A3 SLC3A2 SNAP25 SNCA SPTAN1 SPTBN1 STUM SUCLA2 SYN1 TCP1 TIMM21 TMED10 TPI1 TPM3 TPM4 TPPP TTR TUBA1A TUBA4A TUBB2A TUBB3 TUBB4A TUBB4B TUFM UBA1 UFM1 UQCRC2 VDAC2 WDR1 YWHAG YWHAH YWHAQ YWHAZ
Column: 41467_2025_62895_MOESM3_ESM.xlsx-Sheet1-PG_Genes

Genes (95): ACSF2 ACTB ADD3 ALB ALDH2 ANXA5 AP2A1 AP2S1 ARL8B ARPC3 ARSB ATIC ATP1A1 ATP1A2 ATP1B1 ATP5F1A ATP5F1B ATP5PO ATP6V0A1 ATP6V1B2 BAIAP2 CAMK2B CANX CNTN1 COX4I1 COX6C CP CPT2 CRMP1 CTSD CYB5R3 DLAT DLD DNM1 DPYSL2 DYNC1H1 ENO2 FABP3 GAPDH GBA1 GC GDI1 GFAP GLO1 GLUD1 GNG12 HADHA HBB HK1 HPRT1 HSD17B10 HSP90AB1 HSPA8 HSPD1 IDH2 ISCU LETM1 LGI1 MAP1B MAP1LC3A MBP NDUFA13 NDUFAB1 NEFL NSF PARK7 PCYOX1 PDHB PFKP PGAM1 PGK1 PKM PPIA PPP3CA PRKCA RAB1A RALA RPL14 SCN2A SDHA SLC12A5 SLC25A5 SLC25A6 SPTAN1 SPTBN1 STXBP1 TPT1 TTR TUBA1A TUBB2A TUBB4B UQCRC1 VAMP2 VDAC2 YWHAE
Column: 41467_2025_62895_MOESM4_ESM.xlsx-Sheet1-PG_Genes; 41467_2025_62895_MOESM7_ESM.xlsx-Figure_5a-Genes

Paper: PMC12357861
